Paper: PMC8534140
Gene lists read by software from the paper's tables and supplementary files (Rummagene). Names were converted to human gene symbols, whatever the organism studied; row order is not kept.

Column: cells-10-02571.nxml--Protein
Caption: **Table 1**  Main pCPC DEG previously identified in hCPC as differentially overexpressed in comparison with BM−MSC and HDFMembraneF11RIL1R1IGF2RDPP4CACNG7ECE1GPR4SecretomeIL1BIGF1IL1ATGF b1CytoplasmPAPSS2P4HA1PHD1NuclearIGF2BP2IGF2BP3GATA4WT1
Genes (17): CACNG7, DPP4, ECE1, EGLN2, F11R, GATA4, GPR4, IGF1, IGF2BP2, IGF2BP3, IGF2R, IL1A, IL1B, IL1R1, P4HA1, PAPSS2, WT1
